Source: Rummagene, which extracts columns of genes from supplementary tables. Genes are given as human symbols even where the study used another organism, and not in the table's order.

Genes (5): CBR1, CYP4F3, PLA2G4A, PTGS2, EPHX2
Column: v1.xml-Table_1-Gene

Genes (10): IL1B, CXCL2, RFPL4A, CCL20, F3, TBC1D3C, IL1A, CXCL3, CCL2, HLA-DRB4
Column: v1.xml-Table_3-Gene_Symbol

Genes (10): TGM3, ITGAD, H2BC14, S100B, MAP7D2, CNTNAP3C, H1-3, H1-4, CA4, HS3ST3A1
Column: v1.xml-Table_4-Gene_Symbol

Genes (36): IFITM3, CDC42EP2, CD300C, SPEG, CDKN1A, CD300H, LOC102723475, PERCC1, ARMCX4, CXCR6, HPSE, IFI44L, FGL2, TENM1, LHFPL2, MASP2, CNTNAP3C, CDKN2B, TRIB1, KLF1, SEMA6B, LILRB4, LILRB3, INSYN2B, GADD45G, LOC101929805, UTS2, IRAG1, TPBGL, BATF, LOC105370092, LILRB5, KCNE3, VAMP5, IGSF6, CDKN1C
Column: EMIDDT-26-E18715303361250_SD1.pdf-0-Gene_Symbol

Genes (61): SLC31A2, DDIT3, ZNF684, CFD, CYBB, ZNF483, CYP1B1, CD200R1, ADAMTS7, CCDC163, CTSL, TDRD9, ESM1, CSF1R, CYP4F22, ARL11, EGLN3, GPBAR1, SGPP2, GALNT5, PRUNE2, NTN5, GIMAP8, SLC16A10, CIART, FSIP1, KLHDC7B, ACER1, CKB, CELF3, ADPRH, CCR5, CCR8, FAAH2, FSTL1, FRMPD2, TMEM106A, CDC50B, FMNL2, ICA1L, GLIS3, SDSL, BATF2, CMKLR1, CAPN11, KLHL29, ADORA3, AKR1C1, USP51, NT5C3B, CCR1, CISH, RBFOX3, CKS2, ZXDB, USP18, FAM43A, CMTM8, GIMAP7, CX3CR1, SESN3
Column: EMIDDT-26-E18715303361250_SD1.pdf-1-EEF1AKMT4

Genes (61): EBF1, F3, EGR2, ADGRG3, GAPT, LIPH, CFAP45, TOR1A, SAMD14, FUT7, SAMD9L, EGR3, APOBEC3A, DCAF12, MCF2L2, SEC14L2, CLEC5A, PLCXD2, FPR1, FZD2, GPC4, STAC3, UNC5B, ETV1, MMRN1, SPDEF, FCGR3A, CNOT6L, TMEM184A, TIGD1, WHRN, RPH3A, FPR2, MCEMP1, ANKRD31, EGR1, LPAR1, ZBTB12, DDIAS, NLRP6, SYNM, DUSP6, SLC16A13, CA14, KHDRBS2, CD93, IFI6, SLC29A1, MAP7D2, EPHX2, ZCCHC24, SKA3, DRC5, ELAPOR2, NOCT, FHIT, PHLDA3, FPR3, MPEG1, TYMP, TAS2R19
Column: EMIDDT-26-E18715303361250_SD1.pdf-2-ADAMTS17

Genes (61): ICAM4, ZC3H12B, CXCR3, HLA-DRB4, GUCY1A1, H1-4, TOR1B, RBM20, EZHIP, CLEC4E, NUDT7, H1-3, H2BC5, IFI35, GBP1, FFAR2, GUCY1B1, EHD2, CCR10, NBEA, S1PR3, CD300E, H2AC8, IDH1, C1GALT1C1, SAC3D1, RNF212, VMO1, GPT, MYEOV, NKPD1, IFI27, CXCL3, MYOF, APBB2, ATG9B, EXOC3L1, SLC43A3, GRN, GSTM2, TMEM150B, CXCL2, ITGB1BP2, ANKRD34B, SLC39A1, CDH20, RFPL4A, GPR34, KCNG2, PARVB, NAP1L5, COA3, MILR1, PGBD2, GCNT1, ANG, H2AC21, HSPA1A, UBE2T, GLI3, AGBL3
Column: EMIDDT-26-E18715303361250_SD1.pdf-3-IL4I1

Genes (62): PRSS57, DNAAF19, TMEM220, SKOR1, SMIM10L2A, TBC1D3C, GPR152, MNDA, MKI67, SIGLEC16, B3GNT8, SPMIP8, CXCL10, FNDC9, IL1RN, IL1B, MGP, MATN1, MMP1, TICAM2, NR3C2, CYP4F3, LDLR, ASGR1, IGF1R, LAMB3, LMO2, IL1A, IGFBP7, LGALS9, KRT5, LILRA5, IGFALS, CALHM6, MME, LMO7, C12orf42, IFIT3, FASLG, C11orf96, DRAXIN, KLHL30, MSR1, LRP6, RASL11A, PLIN5, MARCKS, IL6, CIMAP1B, SCIMP, H2BC18, SUMO4, NME9, ITGAD, ZNF662, IRF7, ASCL2, RBPMS2, CD180, APOE, CCL4L1, LTBP1
Column: EMIDDT-26-E18715303361250_SD1.pdf-4-IFIT1

Genes (62): GIMAP4, CISD1, PPIL1, METTL13, PROS1, KLHL24, CENPQ, OVGP1, CLEC1B, PPBP, MXRA8, MS4A4A, CUZD1, MRPS18C, ASF1B, GOLPH3L, LEF1, C14orf119, TMEM144, PLK1, PLA2G4A, GPR84, SHANK1, SERPINB2, PNP, OAS2, ROR2, PLCL1, YOD1, SEPTIN4, KIF1A, PEX5L, PLXNB3, AJAP1, PLEK, TLR8, TPPP3, TLR7, ADAP2, FXYD2, CEP55, NLGN3, OAS1, PGCKA1, HEMGN, DRAM1, NNAT, PLAG1, VIT, NDUFAF1, RPP25, SAMD9, FAM20A, CHD7, P2RY6, PHKA1, MSRB1, EPDR1, LACTB2, XAF1, ASB2, BATF3
Column: EMIDDT-26-E18715303361250_SD1.pdf-5-NELL2

Genes (61): RNASE2, CEP15, ZEB1, TCN2, SDC4, FAM20C, BACH2, ERMN, BST2, MBOAT4, CCL4, CCL20, S100P, THBS2, CCL2, RNF222, S100A8, PLEKHG1, RGS16, NCF1, ZDBF2, SOX5, RNASE6, S100A9, RRM2, LIPN, KLF10, LYNX1, SUCNR1, NECTIN1, ZSCAN18, S100A12, BLVRA, MTARC1, PTGS2, SIGLEC1, THBS1, HOMEZ, TSPYL2, TIMP1, H3C13, PTX3, TGM3, PTPRF, MS4A7, ADPRM, SPINT1, SLC6A12, PTAFR, PLEKHG5, SECTM1, CCL3, C19orf33, SORT1, NLRC4, THBD, SCN4A, SMCO4, ACKR3, CACHD1, S100B
Column: EMIDDT-26-E18715303361250_SD1.pdf-6-KCNQ5

Genes (62): ZKSCAN8, CCNP, WNT7A, WNT5B, C1QA, TLR5, PRRG4, TNS1, CA4, WARS1, TNFRSF1A, MYCT1, MMP28, ZBED2, SERPING1, C1QC, H2BC7, ZXDA, C3AR1, CALD1, LGALS12, EPHX3, QNG1, PLBD1, OBSCN, MKKS, COXFA4L3, CAMK4, LILRA6, PAQR8, CLEC3B, DOC2A, C5AR1, KDM6A, GON7, TXNDC17, MKRN3, TUB, GATD3, PLIN4, H2BC8, TNNT3, H3C4, SYDE2, BEX2, TIPE2, C2, CARD6, LOC730098, C1QB, H2BC14, TNF, H4C9, HAVCR2, CA1, RNF103, H2AC20, CCR2, TMEM231, TMEM60, DYSF, TMEM38A
Column: EMIDDT-26-E18715303361250_SD1.pdf-7-TLR4

Genes (32): CHST2, OTOF, MAFB, TNFSF10, TMEM250, CD151, OASL, ISG15, CCL4L2, RHBDL1, INPP4B, HOMER3, MUC16, CDC20, CACNA1I, LDB2, HS3ST3A1, GPRASP1, STBD1, TNFRSF8, UBE2L6, NEXN, SDC3, KMO, CBR1, RSAD2, SOCS1, CD14, TNFRSF10D, ACVRL1, IER3, CD9
Column: EMIDDT-26-E18715303361250_SD1.pdf-8-APOL1

Paper: PMC13559962
